Gene lists read by software from the paper's tables and supplementary files (Rummagene). Names were converted to human gene symbols, whatever the organism studied; row order is not kept.

Genes (13): LATS2, TNF, ITGB1, FOXA2, SOX11, NF2, TEAD2, MMP14, LATS1, SMAD4, HSPD1, YAP1, AMOTL2
Column: 12944_2024_Article_2231.nxml-Table_2-Molecular_Features

Paper: PMC11344433
